Paper: PMC13748089
Gene lists read by software from the paper's tables and supplementary files (Rummagene). Names were converted to human gene symbols, whatever the organism studied; row order is not kept.

Column: v1.xml-Table_2-Formula
Genes (6): F7, F8, F5, F3, ATP5PF, F2
